Source: Rummagene, which extracts columns of genes from supplementary tables. Genes are given as human symbols even where the study used another organism, and not in the table's order.

Genes (29): BRAF, DNAH9, KRAS, DHCR24, SF3B4, GUSB, KLHL40, WAC, FLT4, HRAS, FGFR3, SUZ12, CHD7, PTPN11, NPC1, ACAD9, RPL11, FOXP3, PIEZO1, MYH3, RIT1, SHOC2, STAT3, ZEB2, MYRF, FOXC2, CEP55, GLB1, NEXN
Column: v1.xml-Table_2-Gene

Paper: PMC7650529
